Paper: PMC11969118
Source: Rummagene, which extracts columns of genes from supplementary tables. Genes are given as human symbols even where the study used another organism, and not in the table's order.

Column: fphar-16-1561628.nxml-TABLE_1-Gene_name
Genes (8): MMP3 FGF2 GAPDH MMP9 MMP1 VEGFA MMP14 MMP2
